Paper: PMC6364549
Source: Rummagene, which extracts columns of genes from supplementary tables. Genes are given as human symbols even where the study used another organism, and not in the table's order.

Column: v1.xml-Table_4-Genes
Genes (10): AKT1, DCX, DPYSL2, EZR, GSK3B, KIF5A, MAP1B, MTOR, PPP2CA, ROCK2
